Paper: PMC11121793
Source: Rummagene, which extracts columns of genes from supplementary tables. Genes are given as human symbols even where the study used another organism, and not in the table's order.

Column: jcm-13-02815.nxml-Table_2-Unnamed_0
Genes (6): IL6 IL17A IL10 IL6R IL13 IL4
